Paper: PMC4567091
Source: Rummagene, which extracts columns of genes from supplementary tables. Genes are given as human symbols even where the study used another organism, and not in the table's order.

Column: supp_ofv045_ofv045supp_table3.xlsx-cor_0_95mRNA_immune_geepack_log-Unnamed_2
Caption: Supplementary Data
Genes (198): ADAM32 ADAT1 ADH6 AGBL2 AKIRIN1 ANP32A APBB3 APOL3 ARPC2 ATF4 ATP5ME ATP6AP1 ATP6V0C ATP6V1A B4GALT1 BRD2 C8orf58 CALM3 CCDC13 CCL5 CD3D CDCA8 CDKN1C CLK2 CMIP CMTM3 CMTR1 COL9A3 COX4I1 CPB1 CSNK2A1 CSTB CT55 CTAG1A CTF1 CTSD CXCR2 DGUOK DICER1 DNAJB11 EFHD2 EIF3E ELOB EMC3 EML3 ERP29 EXD3 EXTL1 FAM120A FAM184A FHIP2A FIG4 FNBP1 FZD6 GCN1 GDF1 GJB3 GMFG GOLGA2 GP5 GPA33 GPR137C GRIA3 GZMA H2AX HCAR3 HCST HDDC2 HLA-DRA HMGB1 HMGB2 HNRNPUL1 HNRNPUL2 HRH3 HSP90AA1 HTR3C IFI6 IL21R ING3 JADE1 JUND KCNMB1 KREMEN2 KRT78 LAT LCP1 LMBRD1 LY75 MACROH2A1 MAPK11 MAPRE3 MED22 METTL15 MOSPD3 MT1G MTPN MUC12 MUC4 MXD4 MYH9 MYOZ1 NCAM1 NDUFB2 NGRN NID1 NKG7 OAZ1 OBSL1 OR11H12 OR9A4 PABPC4 PARD6B PARP1 PCDHGB7 PDRG1 PEX2 PFN1 PGRMC2 POMP PPP2R2B PSMB3 PSMB6 PTBP1 PTCHD4 PTP4A2 PTP4A3 RAB3IP RAB40B RAC3 RANBP2 RASAL3 RHEX RNF19B RPE RPL35 RPN1 RPS17 RPS24 RPS29 RPS6KL1 RUBCNL RUFY1 RUNX3 SAGE1 SASH3 SDF2L1 SEC22C SELENON SERPINB9 SFR1 SHMT2 SIGIRR SIM2 SLC13A3 SLC25A26 SLC2A1 SLC35A2 SLC6A15 SNAI3 SNRNP35 SORL1 SOX7 SPHK1 SPINT3 SRRT SRSF10 SULT1A3 TCF25 TGIF1 TGM3 TLE5 TMEM255B TMEM69 TNRC18 TOMM22 TPM1 TPRA1 TRABD TRAPPC2L TRIM44 TUBA1A TUBA1B TUBA1C TUBA4A TUBB2A UQCRHL USP53 VPS16 WDFY1 WFDC3 ZMAT2 ZMYND8 ZNF428 ZNF639 ZNF680 ZNF692 ZNF91 ZSWIM4
